Paper: PMC10947912
Gene lists read by software from the paper's tables and supplementary files (Rummagene). Names were converted to human gene symbols, whatever the organism studied; row order is not kept.

Column: v319.xml-Table_2-Gene
Genes (12): APC, BAX, DLL4, FRAT2, GADD45G, GRB2, HES5, MAP2K2, PIK3CA, SOS1, SOS2, WNT2
